Gene lists read by software from the paper's tables and supplementary files (Rummagene). Names were converted to human gene symbols, whatever the organism studied; row order is not kept.

Genes (5): FN1, FUT1, GTF2IRD1, MBNL1, USP9X
Column: JFDS-90-0.nxml-TABLE_2-Unnamed_0

Paper: PMC11982789
